Paper: PMC11731550 (part 3 of 3)
Gene lists read by software from the paper's tables and supplementary files (Rummagene). Names were converted to human gene symbols, whatever the organism studied; row order is not kept.

Column: 12864_2025_11223_MOESM8_ESM.xlsx-1424_downregulated_mRNAs_in_LD-Unnamed_5
Genes (1266): ABCA10, ABCA9, ABCC11, ABCG2, ABHD11, ABHD15, ABHD17C, ABHD6, ABRACL, ACACA, ACADL, ACAP2, ACAT2, ACE2, ACER2, ACER3, ACLY, ACOT2, ACP5, ACRBP, ACSBG1, ACSL5, ACSL6, ACSS2, ACSS3, ACTB, ACTN1, ACTN4, ACTR2, ACTR3, ACVR1C, ADAM17, ADAMTS12, ADAMTS15, ADAMTS16, ADAMTS18, ADAMTS4, ADAMTS5, ADAP2, ADCY5, ADCYAP1R1, ADD2, ADD3, ADGB, ADGRA2, ADGRE3, ADGRG6, ADGRL4, ADIPOQ, ADIRF, ADM, ADORA1, ADRA1A, ADRB1, ADSS2, ADTRP, AGFG2, AGPAT2, AGTR1, AHR, AIDA, AIF1, AIF1L, AKAIN1, AKAP11, AKAP12, ALDH1A1, ALDH1A3, ALDH1L2, ALDH3B1, ALDH9A1, ALG8, ALOX5, ALPK1, ANGPTL8, ANKRD29, ANO1, ANO10, ANO3, ANPEP, ANXA1, ANXA2, ANXA4, ANXA5, AP1G2, AP1S1, AP1S2, AP3S1, APBB1IP, APH1B, APOE, APOLD1, AQP3, AQP7, ARAP2, ARFGAP3, ARHGAP11A, ARHGAP25, ARHGAP29, ARHGAP30, ARHGAP31, ARHGAP4, ARL6IP1, ARMCX1, ARMCX4, ARPC1B, ARPC3, ARPC5, ARSB, ASAP3, ASGR1, ASGR2, ASPH, ASPM, ASPN, ATAD5, ATF5, ATG4C, ATL3, ATP10D, ATP11C, ATP12A, ATP13A3, ATP13A4, ATP2B4, ATP6AP2, ATP6V0D2, ATP6V1A, ATP8B4, ATP9B, ATXN3, AXL, B3GNT6, BAG4, BCHE, BDKRB2, BEGAIN, BGN, BLNK, BLTP3B, BNIP3L, BTG3, BTK, BTNL9, BUB1B, BZW1, C1QA, C1QB, C1QC, C2CD2, C3, C3AR1, CA10, CABLES1, CALCRL, CALD1, CALU, CAMK1, CAP1, CAPG, CAPN11, CAPZA1, CARD11, CARD14, CARD6, CARD9, CARHSP1, CASP1, CASP4, CASP8, CAV1, CAV2, CAVIN2, CAVIN3, CCDC112, CCDC141, CCDC167, CCDC3, CCDC50, CCDC80, CCDC88A, CCL3, CCL8, CCNB1, CCNB2, CCNE2, CCNF, CD14, CD163, CD1E, CD200, CD200R1L, CD24, CD248, CD2AP, CD300E, CD300LG, CD36, CD37, CD47, CD53, CD68, CD83, CD84, CD9, CDC42BPG, CDC7, CDCA4, CDCA8, CDH1, CDH13, CDH17, CDH19, CDH20, CDH24, CDK14, CDK6, CDKL4, CDKN1C, CDKN2B, CDON, CDR2L, CDS2, CEACAM1, CEBPA, CENPH, CEP112, CEP55, CERS6, CFAP161, CFI, CFL1, CFLAR, CGN, CGNL1, CHAF1A, CHEK2, CHI3L1, CHL1, CHRDL1, CHRNA3, CHST2, CHST3, CIB4, CIDEA, CIDEC, CILK1, CKB, CLDN15, CLDN4, CLDN5, CLEC12A, CLEC1A, CLEC3B, CLEC4D, CLEC4E, CLEC5A, CLEC7A, CLIC1, CLIC2, CLIC4, CLN5, CLSTN3, CLU, CMKLR2, CMPK2, CMTM3, CNDP2, CNTLN, COBLL1, COL18A1, COL4A1, COL4A2, COL5A2, COL5A3, COLQ, CORO2B, COTL1, COX7A2, COX8A, CP, CPAMD8, CPLANE1, CPNE8, CR2, CREBL2, CRISPLD2, CROT, CRYBG1, CSF1, CSF1R, CSTB, CTSC, CTSH, CTSS, CTSZ, CUL4B, CXADR, CXCL12, CXCL16, CYB5A, CYBA, CYBB, CYP20A1, CYP27A1, CYP2J2, CYP39A1, CYP4V2, CYP7B1, CYRIA, DAB1, DAB2, DAPK1, DBF4, DBI, DBN1, DCBLD2, DCLK1, DDHD1, DDHD2, DDR2, DDT, DECR1, DEGS1, DENND2D, DENND6A, DGAT2, DHCR24, DHFR, DHRS7, DHRS9, DIAPH2, DLG5, DLL4, DLX4, DMBT1, DMRT2, DMXL2, DNASE1L3, DNASE2, DNMBP, DOCK5, DOCK8, DOK2, DOK6, DPP7, DPY19L1, DPY19L3, DPYD, DRAM1, DRD2, DTL, DTX3L, DUOX2, DUSP2, DUSP4, DUSP6, DYNLT3, DZIP1, EBF2, EBI3, ECHDC1, ECM1, ECM2, EDEM2, EDN1, EDNRB, EEF1A1, EFEMP1, EFHD2, EFNA5, EFNB2, EHBP1, EHD2, EHD4, EIF2AK2, ELAPOR2, ELK3, ELN, ELOVL5, ELOVL6, ELOVL7, EME1, EMILIN2, EML4, EMP1, ENOX1, ENPP2, ENPP5, ENTPD1, EPAS1, EPB41L4A, EPCAM, EPHX1, EPHX2, EPS8, ERCC6L2, ERMP1, ERO1A, ESCO2, ESYT1, EXOC1L, EXOC3L1, EXOC3L2, F11R, F13A1, F3, F5, FABP4, FABP5, FAH, FAM117B, FAM171A1, FAM177A1, FAM20A, FAM228B, FAM241A, FAM241B, FAM78B, FAM91A1, FANCA, FAR2, FASN, FAT1, FBN1, FBP1, FBXO16, FCER1G, FCGR1A, FCGR3A, FCN1, FER, FERMT3, FES, FFAR3, FFAR4, FGF1, FGF12, FGF2, FGFR1, FGFR2, FGG, FGL1, FIGN, FKBP11, FKBP14, FKBP9, FLI1, FLNA, FLVCR2, FMO4, FMO5, FNBP1, FOXM1, FOXQ1, FRK, FSTL1, FUCA2, FXYD5, FYB2, FZD1, FZD4, G0S2, G6PD, GALNT16, GALNT6, GALNT7, GALNT9, GAS2L1, GAS2L2, GDA, GEM, GEN1, GGH, GIPR, GJC1, GLA, GLIPR1, GM2A, GMFB, GMFG, GMIP, GNA15, GNAI1, GNAI2, GNAI3, GNB4, GNG2, GNS, GOLIM4, GOSR1, GPAM, GPC3, GPC6, GPIHBP1, GPM6B, GPNMB, GPR108, GPR137B, GPR156, GPR34, GPR63, GPRC5A, GRIN3A, GRN, GRP, GSC, GSDMB, GSS, GSTA3, GSTA4, GSTT2, GTSE1, GUCY1B1, GULP1, GUSB, GYS2, H3C11, HACD2, HACD4, HAS2, HAUS1, HCK, HCLS1, HCRTR1, HDGFL3, HEBP1, HECW2, HELLS, HEXB, HGF, HHEX, HIF1A, HIP1, HK1, HK3, HLTF, HMCN1, HMG20B, HMGB3, HMGCL, HNF4A, HOXB6, HOXB7, HP, HSD17B11, HSD17B12, HSDL1, HSP90B1, HSPA12A, HSPA13, HTATSF1, HTR7, ICA1, ICA1L, ID2, IDH1, IDI1, IDUA, IFI16, IFI27, IFI30, IFI44L, IFIT5, IFNAR1, IFNAR2, IFT52, IGF1, IGFBP3, IGFBP4, IGFBP7, IL10RA, IL13RA1, IL17RE, IL17REL, IL1R1, IL1RAP, IL1RN, IMPDH1, INF2, INSIG1, IQGAP1, IQGAP2, IRAK3, IRAK4, IRF4, IRX5, ISOC1, ITGA9, ITGB2, ITGB3, ITIH5, ITPKA, ITPRIPL1, JAG1, JAM2, KCNB2, KCNH1, KCNH3, KCNK17, KCNK3, KCNK5, KCNMB2, KCNN2, KCNN4, KCTD10, KCTD12, KDR, KDSR, KIAA0040, KIF11, KIF27, KIFC3, KL, KLB, KLF7, KLF8, KLHL42, KLHL5, KNTC1, KYNU, LACC1, LAMA4, LAMC3, LAPTM5, LASP1, LBP, LCP1, LCP2, LDAH, LDB2, LDHB, LDLR, LEP, LEPROT, LGALS12, LGALS3BP, LGALS8, LGALS9, LHCGR, LHFPL2, LHFPL3, LHX6, LIMA1, LIN7A, LIPA, LIPE, LMO1, LMO4, LPAR2, LPAR4, LPAR6, LPCAT1, LPIN2, LPL, LRAT, LRATD1, LRATD2, LRP1, LRRC58, LRRC71, LRRC8B, LRRC8D, LSAMP, LSS, LUM, LXN, LY9, LYN, LYZ, MAL2, MALRD1, MAML2, MAN1A1, MAN2A1, MANEA, MANSC1, MAOA, MAP2, MAP7, MARK1, MARVELD1, MARVELD2, MATK, MBNL3, MCAM, MCOLN3, MCUB, MDFI, MDFIC, MDGA2, ME1, MEIS2, MERTK, MFAP3L, MFAP5, MFHAS1, MFNG, MGP, MGST1, MICAL1, MILR1, MLKL, MLXIPL, MMD, MMP12, MMP14, MMP19, MMP28, MMP9, MNMIP1, MOB1A, MOCOS, MPEG1, MPV17L, MPZL1, MRAS, MS4A7, MSMO1, MSR1, MST1, MST1R, MSX1, MTAP, MTFR1, MTMR12, MTPN, MTURN, MX1, MX2, MYBL2, MYCT1, MYD88, MYEF2, MYL6, MYLK, MYO1B, MYO1G, MYO5A, MYO6, MYOF, MYZAP, NADK, NAGA, NAP1L1, NAPRT, NAT1, NBDY, NCF1, NCF2, NCF4, NCKAP1L, NCOA7, NCS1, NDE1, NDRG1, NFATC4, NHERF4, NIBAN2, NIN, NIPA1, NIPAL2, NIPSNAP3A, NKG7, NLGN1, NLRC4, NME1, NMI, NOSTRIN, NOTCH2, NOVA1, NPC2, NPL, NPR1, NR2F1, NR5A2, NRBP2, NRIP3, NRP2, NRROS, NRXN1, NSDHL, NSMF, NT5DC1, NT5DC2, NT5E, NTRK2, NTS, NUDT5, NUS1, NXT2, OAF, OCIAD2, OLFML1, OLFML2A, OLR1, OPRL1, OS9, OSBPL8, OTULINL, PABPC4L, PADI1, PAK3, PAPSS1, PAPSS2, PARP12, PARP14, PARP8, PARP9, PARPBP, PARVA, PARVG, PAWR, PBK, PBX3, PC, PCDH7, PCDH9, PCED1B, PCK1, PCK2, PCOLCE2, PCSK5, PDCD10, PDE1A, PDE2A, PDE3B, PDP2, PECAM1, PEMT, PFKL, PFKP, PGAM1, PGD, PGM2, PGRMC1, PHACTR2, PHACTR3, PHF24, PHLDA1, PHLDB2, PI16, PIGX, PIK3AP1, PIK3R6, PILRA, PIPOX, PKD2L1, PKP2, PKP4, PLAT, PLAUR, PLCB2, PLD1, PLD2, PLEKHG6, PLEKHG7, PLEKHO1, PLEKHO2, PLK2, PLOD2, PLS3, PLSCR2, PLTP, PLVAP, PLXND1, PMAIP1, PMM2, PNRC2, POLE4, PON2, POSTN, PPIA, PPIB, PPIP5K2, PPM1E, PPM1H, PPP1R1B, PPP1R42, PPP2R1B, PPP2R5A, PPT1, PRDM6, PRELID1, PREX2, PRG4, PRICKLE1, PRIMA1, PRKCD, PRKX, PRNP, PROCR, PROS1, PRPS2, PRR5L, PRRG1, PRRT4, PSPH, PTCH2, PTGDR2, PTGR1, PTK2B, PTMA, PTMS, PTPN12, PTPN6, PTPRJ, PTTG1IP, PUS7L, PXDC1, PYCARD, PYGL, QPCT, QPCTL, QPRT, RAB11FIP1, RAB20, RAB32, RAB38, RAB3B, RAB7B, RAB8B, RALA, RAP1GDS1, RARRES1, RARRES2, RASEF, RASGEF1B, RASGRP4, RASL11A, RASSF2, RASSF4, RASSF9, RBBP8, RBM11, RBM47, RBP4, RBP7, RBPMS, RCL1, RCN1, REEP3, RENBP, RERGL, RETSAT, RGL1, RGN, RGS19, RHNO1, RIBC1, RIDA, RIPK2, RNASE6, RNASET2, RNF125, RNF152, RNF180, ROBO3, ROBO4, ROCK1, RP2, RPL3, RRAGC, RRBP1, RRM2, RSAD2, RSRC2, RTL5, RTN3, S100A10, S100A11, S100A12, S100A5, S100A8, S100A9, S100B, S100G, SAMD9, SAMHD1, SAMSN1, SAT1, SBDS, SC5D, SCAMP5, SCD, SCIN, SCN8A, SCPEP1, SCRN1, SCUBE3, SDF2L1, SDR16C5, SDR42E1, SDSL, SEC24D, SECISBP2L, SEMA4F, SEMA5A, SEPTIN7, SERPINB8, SESN3, SFRP2, SFRP5, SFT2D2, SFTPA1, SFXN1, SFXN2, SGIP1, SGK2, SGO1, SGO2, SGPL1, SGSH, SH2D1B, SH3BGRL, SH3BGRL3, SH3GL1, SH3GL2, SH3PXD2B, SHANK1, SHANK2, SHCBP1, SHE, SHISA6, SHMT1, SHPK, SHTN1, SIK2, SIPA1L2, SIRPB2, SLA, SLAMF7, SLC11A1, SLC12A7, SLC13A3, SLC14A1, SLC15A3, SLC16A11, SLC16A2, SLC16A7, SLC1A3, SLC22A17, SLC23A2, SLC25A16, SLC25A17, SLC25A35, SLC25A5, SLC26A2, SLC2A13, SLC2A3, SLC2A9, SLC35A5, SLC35G2, SLC36A4, SLC37A2, SLC38A10, SLC39A1, SLC39A8, SLC4A4, SLC5A9, SLC6A2, SLC6A4, SLC6A6, SLC6A9, SLC7A7, SLC8A1, SLIT2, SLITRK4, SMAP2, SMARCC1, SMC2, SMIM10, SMIM14, SMOC1, SMPD3, SNAI1, SNAPC1, SNCG, SNX30, SNX7, SOCS2, SOX4, SPATA21, SPATA6L, SPATS2, SPG21, SPHK1, SPI1, SPIN2A, SPP1, SPRY3, SPTAN1, SPTLC1, SPTLC2, SQOR, SRCIN1, SRD5A3, SRGAP1, SRGAP2, SRGN, SRI, SRPX, SRR, SS18, ST6GAL1, STAB1, STAP1, STAR, STIL, STIMATE, STK10, STK32A, STK39, STMN1, STS, STX12, STXBP1, SUCNR1, SULF1, SULT1A1, SULT1B1, SUSD1, SWAP70, SYK, SYN2, SYNE3, TALDO1, TAOK3, TBC1D1, TBC1D2B, TBC1D30, TBC1D9, TBXAS1, TCF19, TCF23, TCIM, TDRKH, TDRP, TECTB, TEK, TENM4, TES, TEX35, TF, TFEC, TFPI, TGM3, TGM5, THEM4, THRSP, TIAM1, TIMP4, TINAGL1, TIPE2, TKT, TLCD3A, TLE3, TLK1, TLL1, TLR4, TLR7, TLR8, TM4SF18, TMEM135, TMEM144, TMEM165, TMEM179, TMEM181, TMEM220, TMEM232, TMEM236, TMEM254, TMEM268, TMEM42, TMEM50A, TMEM50B, TMEM97, TMOD2, TMSB10, TMSB4X, TMTC4, TNFAIP6, TNFAIP8, TNFRSF10D, TNFRSF11A, TNFRSF1B, TNFSF10, TOP2A, TP53INP1, TPM4, TRABD2B, TRAM1, TRARG1, TREM2, TRIM25, TRIM38, TRIM4, TRIM56, TROAP, TRPA1, TRPM6, TRPV1, TRPV2, TSHZ3, TSKS, TSPAN11, TSPAN12, TSPAN13, TSPAN15, TSPAN18, TSPO, TTC21A, TTC9B, TTPA, TWF1, TWIST2, TXNDC12, TYROBP, UGCG, UNC119, UNC79, UNC93B1, USP6NL, USP8, UTRN, VAT1, VAV1, VAV3, VEGFC, VGLL3, VIM, VNN2, VPS26A, VSIG4, VSTM1, VWA2, VWA5A, WDFY4, WDR93, WDSUB1, WFS1, WHRN, WIPF1, XPNPEP2, XYLT1, YES1, YWHAB, YWHAQ, YWHAZ, ZBP1, ZC2HC1A, ZC3HAV1, ZCWPW1, ZDBF2, ZDHHC13, ZDHHC15, ZDHHC2, ZDHHC24, ZEB2, ZFP30, ZFP36L1, ZFPM2, ZKSCAN2, ZMYND15, ZNF484, ZNF677

Column: 12864_2025_11223_MOESM11_ESM.xlsx-sheet1-Supplementary_Table_S11_The_miRNA-mRNA_regulatory_network
Genes (78): ABCG2, ADD3, ATL3, ATP6V1A, BZW1, CABLES1, CAP1, CCDC13, CCDC50, CD2AP, CDK14, CLEC4A, CLIC4, COL5A3, CREBL2, CRISPLD2, DCBLD2, DDHD2, DNAJB5, DOCK8, DPYD, DUSP4, EFEMP1, EHBP1, EPAS1, EYA4, FAM117B, FAM177A1, FAM241A, FRAS1, GJC1, GMFB, GULP1, HSP90B1, IFI30, IRAK4, KDR, KLHL34, LEPROT, LHFPL2, MDFIC, MYO6, NCOA7, NCS1, NOVA1, NRBP2, NSDHL, NXT2, PABPC4L, PCDH9, PDCD10, PICALM, PLD1, PNRC2, PRELID1, PTTG1IP, RAB20, RBBP8, RBM20, SCRN1, SFT2D2, SGIP1, SH3GL1, SMARCC1, SMOC1, SNX30, SYNE3, TBC1D9, TMEM220, TMSB10, TMSB4X, TTN, VMP1, VWA5A, YWHAB, ZDHHC15, ZDHHC24, ZEB2

Column: 12864_2025_11223_MOESM12_ESM.xlsx-Sheet1-Unnamed_2
Genes (25): BZW1, CABLES1, CAP1, CCDC13, COL5A3, CRISPLD2, DNAJB5, DOCK8, DPYD, EFEMP1, EYA4, FAM117B, FRAS1, LHFPL2, MYO6, PICALM, PLD1, PNRC2, PRELID1, RBM20, SFT2D2, SH3GL1, SNX30, TMEM220, ZEB2
